Paper: PMC7669886
Source: Rummagene, which extracts columns of genes from supplementary tables. Genes are given as human symbols even where the study used another organism, and not in the table's order.

Column: 41419_2020_3180_MOESM8_ESM.docx-0-Gene
Caption: List of Real-Time Polymerase Chain Reaction (qPCR) primers
Genes (7): ACTA2 CD44 CSPG4 GAPDH HSPG2 PRG4 VCAN
